Paper: PMC8907718
Source: Rummagene, which extracts columns of genes from supplementary tables. Genes are given as human symbols even where the study used another organism, and not in the table's order.

Column: FSN3-10-763-s001.docx-0-Gene
Caption: along with the chi‐squared, p‐values, and OR with 95% CI are presented in Table **S2**  Table S2  Click here for additional data file
Genes (6): RDH12, CYP2C18, CYP2C9, NR1H3, CYP2C19, APOB

Column: FSN3-10-763-s002.docx-0-Group_I_Genes_related_to_carotenoid_uptake_transport_metabolism_excretion_and_distribution
Caption: carotenoid bioavailability. The set of genes and SNPs in detail is provided in Table **S1**  Table S1  Click here for additional data file
Genes (106): CYP2A6, CD36, CYP3A7, CYP1A1, RDH16, SLC27A6, CETP, ABCB1, RDH13, BCO2, RDH10, INSIG2, CYP4X1, LRAT, SCARB1, PNLIP, TSHR, NR4A1, RBP1, CYP2J2, CYP1A2, LCAT, CDO1, GATA6, CYP3A5, ALOX15, CYP2S1, DHRS9, CYP2D6, CYP2C19, MTTP, RDH12, SAR1B, ELOVL2, ABCG8, CYP4F12, ALDH1A2, CYP4F11, APOA1, RBP4, CYP2B6, ALDH1A1, RHO, NR1H3, CYP4F8, FABP2, CYP2C9, SOD2, ABCG5, RDH11, LPL, CYP26A1, TTR, RBP2, STARD3, HSD17B1, ABLIM1, FABP1, NR4A3, CYP4B1, NPC1, DHRS3, PPARG, CYP3A43, ABCA1, CYP19A1, DHRS4, AOX1, RETSAT, CYP3A4, ALDH1A3, RXRA, CYP1B1, HNF4A, AKR1C3, RDH8, CYP2C18, CYP2A13, LIPC, HSPG2, RDH14, PKD1L2, TCF7L2, CYP2U1, ISX, NR4A2, LRP1, APOE, RDH5, BCO1, APOA4, LDLR, GSTP1, NR1H2, CYP2C8, APOB, CYP2E1, CYP2F1, POU2F1, STRA6, CYP4Z1, GPIHBP1, RARA, NPC1L1, CYP26B1, RPE65
